Paper: PMC12031180
Source: Rummagene, which extracts columns of genes from supplementary tables. Genes are given as human symbols even where the study used another organism, and not in the table's order.

Column: toxics-13-00315.nxml-Table_1-Genes
Genes (8): BCAS1, BEX5, CASP3, CDKN1A, FOXJ1, PARP14, TGM2, TP53
